Source: Rummagene, which extracts columns of genes from supplementary tables. Genes are given as human symbols even where the study used another organism, and not in the table's order.

Genes (8): ACAN, COL2A1, GAPDH, MMP1, MMP13, MMP3, TGFB1, TIMP1
Column: ijms-26-07386.nxml-Table_2-Target_Gene

Paper: PMC12347939
